Paper: PMC12684890
Gene lists read by software from the paper's tables and supplementary files (Rummagene). Names were converted to human gene symbols, whatever the organism studied; row order is not kept.

Column: pnas.2421749122.sapp.pdf-24-BPTF
Genes (5): BPTF, CEP112, HELZ, PITPNC1, PSMD12
